Paper: PMC5041532
Source: Rummagene, which extracts columns of genes from supplementary tables. Genes are given as human symbols even where the study used another organism, and not in the table's order.

Column: v1.xml-Table_2-Runs
Genes (10): ATP5PF F10 F11 F12 F2 F3 F5 F7 F8 F9
